Paper: PMC7995610
Source: Rummagene, which extracts columns of genes from supplementary tables. Genes are given as human symbols even where the study used another organism, and not in the table's order.

Column: mmc1.docx-0-Gene_human
Caption: Supplementary File
Genes (8): BNIP3, CDH1, FLCN, G6PD, GPNMB, GREM1, INHBA, VEGFA
